Paper: PMC13665066
Source: Rummagene, which extracts columns of genes from supplementary tables. Genes are given as human symbols even where the study used another organism, and not in the table's order.

Column: v1.xml-Table_4-Unnamed_1; v1.xml-Table_6-Unnamed_2
Genes (10): KIT ESR1 FGFR2 ERBB2 MYC CDKN2A PIK3CA EGFR FGFR1 KRAS
